Paper: PMC3766266 (part 47 of 105)
Gene lists read by software from the paper's tables and supplementary files (Rummagene). Names were converted to human gene symbols, whatever the organism studied; row order is not kept.

Column: 1476-4598-12-70-S6.xlsx-c2_all_v3_1_symbols_7ARACNE_FAe-Unnamed_91
Genes (1066): ABCA1, ABCB10, ABCD3, ABHD16A, ABHD8, ABLIM2, ABLIM3, ACAA1, ACADSB, ACAN, ACOX1, ACP1, ACTA1, ACTB, ACVR2B, ADAM10, ADAM15, ADAMTS2, ADGRE1, ADGRG7, ADIPOQ, AFAP1L1, AFF3, AGTR1, AHCTF1, AIFM2, AKAP7, AKR1A1, AKR1B1, AKR1C3, AKT1S1, ALDH1A3, ALDH3B1, ALOX5, ALPK3, AMD1, ANGEL1, ANGPT2, ANKDD1A, ANKMY2, ANKRA2, ANKS1A, ANOS1, ANP32B, ANXA5, AP1S2, AP3D1, AP5M1, APOC3, APOL2, AQP8, ARG1, ARHGAP24, ARHGAP29, ARHGAP45, ARHGAP5, ARHGDIG, ARID1B, ARL5A, ARMC6, ARMCX1, ARMCX2, ARPC1A, ARX, ASNS, ATAD2, ATAT1, ATP11B, ATP1B1, ATP5F1A, ATP5F1E, ATP5MG, ATP5MJ, ATP6V1C1, ATRX, AURKA, AVP, BACH1, BACH2, BARD1, BASP1, BBS2, BCAP29, BCAS4, BCAT1, BCR, BEX1, BEX3, BIVM, BLVRB, BNIP3, BNIP3L, BPGM, BPNT2, BRAF, BRAP, BTG1, BTG2, BTLA, BYSL, C1QB, C1QBP, C1R, C1S, C1orf115, C1orf122, C2, CA8, CALM2, CAMK4, CAPN1, CAPN2, CAPN9, CAPRIN1, CAST, CAT, CATIP, CAV1, CCAR1, CCBE1, CCDC59, CCDC68, CCL20, CCN2, CCNH, CCPG1, CCT3, CCT4, CCT5, CD19, CD1D, CD300E, CD36, CD40LG, CD46, CD48, CD5, CD52, CD59, CD74, CD79A, CDC23, CDC40, CDC42SE2, CDC50A, CDH1, CDIN1, CDK1, CDK17, CDK18, CDK2, CDK2AP1, CDK7, CDKN1A, CDKN1B, CDKN1C, CDKN2A, CELF2, CEMIP, CENPA, CENPQ, CEP83, CERK, CERS6, CFB, CFH, CFI, CFLAR, CHAD, CHCT1, CHEK2, CHN2, CHRNB1, CHST8, CINP, CIP2A, CISD1, CISH, CKLF, CKMT1A, CKMT2, CKS1B, CLDN1, CLDN10, CLDN11, CLDN19, CLDN23, CLDN5, CLEC3B, CLIC2, CLPP, CLPTM1L, CMIP, CMKLR2, CNKSR2, CNN2, COL12A1, COL3A1, COL6A1, COLEC10, CORO2B, COX15, COX4I1, COX4I2, COX5A, COX5B, COX6A1, COX6C, COX7A2, COX7B, COX7C, COX8A, CPA4, CPLX2, CPNE5, CPSF2, CPSF6, CR1, CRAT, CRCT1, CREB1, CREB3L4, CREG1, CRISPLD2, CSK, CSMD3, CSRP1, CTDSPL, CTH, CTNNA2, CTSB, CTSF, CTSK, CUBN, CUL1, CUL2, CUL7, CX3CL1, CXADR, CXCL16, CXCL8, CXCR4, CYB561, CYBB, CYLD, CYP2E1, CYP4F2, DAO, DAP3, DAXX, DCTN5, DCTN6, DDB2, DDX60, DEFB1, DENND1B, DES, DGKI, DHFR, DIP2C, DIS3, DLC1, DMTN, DNAJA2, DNAJC6, DNALI1, DNM1, DNM2, DOCK9, DOK3, DOLK, DPT, DPY19L1, DPYSL3, DUSP5, DXO, DYNLL1, EBF3, ECE1, ECH1, EEA1, EGLN3, EHD1, EHD4, EHF, EIF2AK2, EIF2S1, EIF2S3, EIF4G3, ELAC2, ELAVL1, ELK3, ELL, ELL2, ELMO2, ELOVL1, EMB, EMP1, ENO2, ENPP2, ENTPD6, ENTREP1, EPB41L2, EPHA1, EPHA2, EPHB4, EPHX1, EPS8, ERCC6L, EVL, EXOSC9, EXTL3, FAM120A, FAM174B, FAS, FBXO32, FCRLA, FDCSP, FDX1, FES, FGD6, FGF13, FGF18, FGF3, FGFBP1, FGFR2, FGL2, FHL1, FN1, FOS, FOXC1, FOXF1, FPR1, FRAT2, FTH1, FURIN, FUT7, FYB1, GABARAP, GABARAPL1, GALNT3, GAPDH, GART, GATC, GCAT, GCC2, GDAP1, GDI2, GEMIN2, GGT1, GID8, GINS1, GLG1, GLRX, GLT8D2, GLUD1, GM2A, GNAQ, GNB1, GNG2, GNG7, GNG8, GOLT1A, GP9, GPR137B, GPR174, GPX1, GRB7, GRIN2A, GRIN2B, GSDMD, GSTA4, GSTT1, GTF2H4, H1-0, H1-2, H2AC6, H2AZ1, H3C1, H3C3, HACD2, HAT1, HBEGF, HBS1L, HCRT, HDAC1, HEBP1, HELLS, HERC1, HES1, HES5, HEY1, HILPDA, HINFP, HIVEP2, HK1, HLA-DPA1, HLA-DQA1, HMBOX1, HMGA1, HMGN3, HMMR, HNF4A, HNMT, HNRNPH1, HNRNPU, HOOK1, HOPX, HOXA3, HOXB3, HOXB5, HOXC5, HP, HPGDS, HPSE, HR, HRAS, HRK, HSP90AA1, HSPA12A, HSPA1B, HSPA4, HSPB2, HTR1B, HTR2A, ICA1, ID2, IDH1, IDH3A, IFI6, IFNA4, IFNAR1, IGF1R, IGF2BP3, IGFBP1, IGFBP3, IGFBP5, IGSF6, IL11, IL15, IL1R1, IL24, IL36A, IL36R, IL6, INCENP, ING2, INPP4B, INPP5B, INTS5, IRX5, ISCU, ISG15, ITGA2, ITGB8, ITPR2, ITPR3, IVNS1ABP, JAG2, JUN, KANK1, KAT2B, KBTBD11, KCNAB3, KCNE4, KCNJ12, KCNK1, KCNK17, KCNK5, KCNQ3, KCNV2, KDM1A, KDM5C, KHDRBS3, KIAA0513, KIAA2013, KIDINS220, KIF22, KIF3C, KIR2DL5A, KLF16, KLK6, KMT2E, KNG1, KPNB1, KRR1, KRT15, KRT19, KSR1, L3MBTL2, LAD1, LAMP1, LATS1, LDB3, LDLR, LEP, LGALS1, LHFPL6, LILRA3, LILRB3, LIN37, LIN7A, LINS1, LLPH, LMNA, LMNB1, LMO4, LNX1, LPIN3, LRPAP1, LRPPRC, LRRC4, LRRC42, LRRFIP1, LRRTM2, LRTOMT, LTB, LY86, LY96, LYN, LYPLA2, MAB21L1, MACROD2, MAD1L1, MAF, MAF1, MAFF, MAGEA3, MAN2A1, MAP3K1, MAP4K1, MAPK1, MAPK3, MAPK7, MAPK8, MAPK8IP2, MAPKAPK2, MARCO, MBNL1, MBNL3, MBOAT2, MC4R, MC5R, MCM2, MCM6, MCOLN2, MEAK7, MED14, MEIS1, MEOX2, METAP2, MICU1, MIF, MITF, MKRN1, MLANA, MLLT3, MLPH, MMP2, MMP3, MMS22L, MNDA, MOB3A, MOS, MOXD1, MPI, MRC1, MREG, MRPL27, MS4A1, MSRB1, MT1G, MTDH, MTHFSD, MTUS1, MUTYH, MX1, MYCN, MYD88, MYDGF, MYL9, MYLIP, MYOF, N4BP1, NAGLU, NAP1L5, NAPA, NAPG, NARF, NARS1, NAT1, NAT2, NCAPG, NCEH1, NDP, NDST2, NDUFB11, NDUFB2, NDUFS2, NDUFS3, NECTIN2, NEFM, NEK1, NIP7, NIPSNAP1, NIPSNAP2, NLK, NLN, NMRK1, NOCT, NOD1, NOLC1, NOTUM, NPDC1, NPNT, NPR3, NPY, NPY1R, NPY2R, NR4A1, NRCAM, NREP, NSG1, NT5E, NUDT10, NUDT21, NUMA1, NUP133, NUSAP1, NXPE3, OAZ1, OMP, OPTN, OR10H4, OR2A1, OR2L2, OR7G1, OR9I1, ORMDL1, OSBPL1A, OSMR, OTUD1, OTUD4, OVGP1, OVOL2, P2RX4, P2RY10, P4HB, PACC1, PAFAH1B1, PAIP2, PALMD, PAM, PCDH1, PCDH11Y, PCDHA13, PCMT1, PCYT1A, PDCD1LG2, PDCD2, PDE6H, PDK1, PDLIM1, PDS5B, PDZD4, PDZK1IP1, PEBP1, PELI1, PER3, PFKFB3, PFKL, PGAP2, PHACTR1, PHGDH, PHLDA2, PI3, PIAS4, PIGM, PIK3CD, PIK3R3, PIM3, PIMREG, PIP5K1A, PKD2, PKIA, PKN2, PLA2G4A, PLAC8, PLAU, PLAUR, PLCE1, PLD3, PLEK, PLEKHG4, PLOD2, PLPP3, PLPPR3, PLSCR3, PMAIP1, PMM2, PMP22, PNISR, POLD3, POLR2F, PON1, POP1, POSTN, POU3F1, PPA2, PPAN, PPARD, PPM1B, PPM1E, PPP1R11, PPP2R2B, PRAP1, PRKAB1, PRKACA, PRKAR2A, PRKAR2B, PRKG1, PRKRA, PROM2, PRR4, PRRT2, PRRX1, PRSS22, PRSS23, PSD3, PSMA2, PSMA3, PSMB3, PSMB5, PSMD11, PSMD4, PSTPIP1, PTBP3, PTGDR2, PTGDS, PTK2B, PTPN1, PTPN6, PTPRJ, PTPRN2, PXN, RAB21, RAB33A, RABGGTB, RAC1, RAD51AP1, RAD52, RAF1, RAG1, RAI2, RALGDS, RANBP2, RAP1GAP2, RAPGEF3, RARRES1, RASGEF1C, RBP1, RBP4, RBSN, RBX1, RCAN2, RCHY1, RDH10, RDH11, RELA, RFC1, RFC5, RGS10, RHOF, RIOX2, RITA1, RNASEH2A, RNASEL, RND3, RNF138, RNF149, RNF24, RNF39, RO60, ROCK2, RPA1, RPL26L1, RPL27A, RPL35A, RPL39, RPL8, RPS12, RPS15, RPS17, RPS25, RPS27A, RPS8, RPS9, RPTOR, RRAS2, RRM1, RSF1, RTCA, RTRAF, RXYLT1, RYR1, RYR3, S100A2, S100A7, S100A8, SAA4, SAP30L, SAR1A, SARAF, SART1, SCFD1, SCNN1B, SDC4, SEC23B, SEC24C, SELE, SELENOP, SEMA5A, SEMA6D, SERINC5, SERPINB6, SERPINC1, SET, SETBP1, SETD1B, SFPQ, SFRP1, SGMS1, SH3BGR, SH3BP1, SH3BP2, SH3GL3, SHB, SHCBP1, SHD, SIGLEC1, SIGMAR1, SIX2, SKAP2, SLBP, SLC12A8, SLC22A7, SLC24A1, SLC25A17, SLC25A36, SLC26A7, SLC27A1, SLC29A3, SLC2A4, SLC35B4, SLC39A14, SLC44A5, SLC46A3, SLC6A5, SLC6A8, SLC7A5, SLFN5, SMARCA1, SMARCA5, SMARCAD1, SMC2, SMG1, SMIM5, SMPD1, SMPDL3B, SMR3B, SMURF2, SNAPC4, SNRPB2, SNRPD3, SNX2, SOX2, SOX5, SPACA9, SPARC, SPC25, SPDL1, SPG7, SPHK1, SPINDOC, SPINT2, SPNS2, SPOCK2, SPR, SPRR1A, SREK1, SRMS, SRPX2, SRSF1, SRSF2, SRSF7, ST14, ST6GALNAC4, STAT5B, STK11, STK25, STPG1, STT3A, SULT1A4, SULT1B1, SUPT20H, SVIL, SYDE2, SYNPO, SYT4, TAF9B, TALDO1, TANK, TAP1, TBC1D15, TBC1D4, TCEA1, TCEAL1, TCEAL8, TCF7L1, TCTN3, TDRKH, TEKT5, TENM4, TESC, TEX22, TFAP2C, TGFA, TGFB1I1, TGIF2, TGS1, THBS1, THBS2, TIAL1, TIPARP, TIPIN, TJP3, TK1, TK2, TLK1, TLN1, TM4SF1, TMEFF1, TMEM109, TMEM176A, TMEM248, TMEM255A, TMEM87B, TMEM97, TMOD3, TMPO, TNFAIP2, TNFAIP6, TNFRSF25, TNFRSF8, TNFSF12, TNPO1, TOGARAM1, TOM1L1, TP53I13, TPM2, TPP1, TPR, TPSB2, TRAF2, TREM1, TRIB1, TRIM59, TRIP12, TRMU, TRPC1, TRPS1, TSC1, TSC2, TSC22D3, TSSK6, TTC19, TTC3, TTC38, TTC39A, TTC39C, TUBA1C, TUBA3E, TUBB, TULP4, TUSC3, TUT7, TWF1, TWSG1, TXNDC9, TXNL1, TXNL4A, TYRO3, UBE2C, UBE2D3, UBE2M, UBE2S, UBP1, UBQLN4, UBXN1, UCP2, UCP3, UGCG, UGT8, ULBP2, UNC119, UNC50, UPK1B, URI1, USP15, USP16, USP3, USP31, USP37, UTY, VASH2, VAV1, VCX, VIM, VKORC1L1, VLDLR, VPS13A, VPS28, VPS37A, VTA1, VWF, WDR4, WDR77, WIF1, WNT5A, WNT8B, XPO6, XRCC5, XYLB, XYLT1, YAF2, YRDC, YWHAB, ZBTB42, ZBTB46, ZC3H12C, ZC3HAV1, ZFAND5, ZFHX3, ZFP36, ZFP36L2, ZFR2, ZFY, ZIC5, ZIM2, ZMAT5, ZMYND19, ZNF18, ZNF365, ZNF436, ZNF513, ZNF536, ZNF585A, ZNF592, ZNF609, ZNF7, ZNF768, ZNG1B, ZNHIT1, ZPBP, ZW10, ZYX

Column: 1476-4598-12-70-S6.xlsx-c2_all_v3_1_symbols_7ARACNE_FAe-Unnamed_92
Genes (1040): AAK1, ABCA6, ABHD3, ABRAXAS1, ABTB3, ACAA2, ACAD9, ACADM, ACAP2, ACBD3, ACOT7, ACOX2, ACP3, ACSF2, ACSL1, ACSL4, ACSM1, ACTA2, ACTB, ACTN1, ACTR2, ADARB1, ADD1, ADGRG3, ADGRG6, ADM, ADM2, ADORA3, AGPAT2, AGR2, AGTR1, AIMP2, AKAP12, AKAP5, ALAD, ALCAM, ALDH1A3, ALG13, ALKBH4, AMDHD1, AMN, ANKH, ANKHD1, ANKRD13D, ANKRD17, ANKRD49, ANOS1, ANP32E, ANTXR2, AOC3, AP1S2, AP2A2, AP2S1, AP4S1, AP5S1, APC, APH1A, APOA2, APOO, APRT, AQP1, ARFRP1, ARHGAP18, ARHGAP19, ARHGAP4, ARHGEF9, ARSI, ASNS, ASPH, ATF1, ATF3, ATL2, ATM, ATOX1, ATP1A3, ATP23, ATP2B1, ATP2C1, ATP5PB, ATP6V0A1, ATP6V1B2, ATP6V1G1, ATP6V1H, AURKA, AVPR1A, AVPR2, AXIN2, AXL, B2M, B3GNT6, B4GALT6, BAD, BAZ1A, BBS12, BCAR1, BCAS2, BCL11A, BCL2, BHLHE40, BIRC3, BIRC5, BLK, BLVRA, BMS1, BNC2, BUB1, C11orf96, C12orf60, C1QA, C1QC, C1R, C3orf38, C3orf80, CABLES1, CADM1, CALB1, CALY, CAND2, CANX, CAPN2, CAPS, CARD11, CASK, CASP1, CASP4, CASP8, CASP9, CAST, CAT, CBX5, CCDC112, CCDC171, CCDC32, CCDC42, CCDC6, CCL7, CCN2, CCN4, CCN5, CCN6, CCND2, CCNG1, CCNI, CCNYL1, CCT3, CCT5, CD14, CD180, CD207, CD302, CD58, CD83, CDC42BPA, CDC50B, CDCA8, CDH2, CDK12, CDK2AP2, CDKL5, CDKN2C, CECR2, CEL, CEMIP2, CENPE, CENPU, CEP170, CEP290, CERS6, CETN3, CGGBP1, CGNL1, CHCHD4, CHL1, CHMP2A, CHRNA7, CHST1, CIART, CITED2, CKAP2L, CLASP1, CLDN1, CLDN6, CLDN7, CLEC2D, CLOCK, CLU, CLVS1, CMA1, CMPK2, CMSS1, CNOT4, CNR1, COL1A2, COL21A1, COL3A1, COL4A5, COPE, CORO1C, COX5B, COX6A1, CPD, CPNE1, CPOX, CREB1, CREB3L1, CREBBP, CREBZF, CRIM1, CRK, CRYAB, CSF2, CSK, CSRNP3, CST7, CSTF1, CTC1, CTNND1, CTSF, CTSL, CUL4B, CXADR, CXCL1, CXCL10, CYB561, CYBA, CYP1A1, CYP1B1, CYP2C9, CYP4V2, CYP7B1, DACT2, DAG1, DAP3, DAPK1, DBF4, DCAF16, DDX24, DDX27, DDX5, DDX52, DENND5A, DENR, DERL2, DGCR2, DGUOK, DHRS2, DHX57, DIAPH3, DLC1, DLGAP5, DMTN, DNAJC3, DNER, DNMT1, DNMT3A, DNPH1, DNTT, DOCK4, DPPA4, DRAP1, DRC8, DSG3, DUSP10, DUT, DVL3, DYNC1I2, DYNLL2, DYRK1A, DYRK2, E2F3, E2F7, EAF2, EDEM1, EED, EFEMP1, EFEMP2, EFNA3, EGFR, EGR2, EGR4, EIF2AK2, EIF2B3, EIF3E, ELF5, ELOC, ELOF1, ELOVL4, EMC7, EMP1, EMP3, ENC1, ENPP2, ENTPD5, EP300, EPAS1, EPC2, EPHA8, EPHB1, ERAP1, ERCC2, EREG, ERF, ERRFI1, ESRP1, ESRRA, ETF1, ETNPPL, ETS2, EVA1B, EVX2, EXOC5, EXTL3, EZH2, FABP1, FADD, FADS1, FAM217A, FAM229B, FAM86B1, FANCG, FANCI, FASTKD1, FCGR2A, FCGR2B, FEM1B, FGD4, FGF11, FGF23, FGFBP1, FGL2, FGR, FHL2, FIGNL1, FLVCR2, FMO5, FN1, FOS, FOXA3, FOXC1, FOXO1, FPR2, FREM2, FSCN2, FXYD6, FXYD7, FZD1, G3BP2, GAB2, GABRA4, GABRD, GADD45A, GADD45B, GALNT12, GALNT9, GART, GAS2, GBP7, GCH1, GDF15, GDI1, GFRA1, GGCX, GINS2, GJB3, GKAP1, GLUD1, GM2A, GMFG, GNAT1, GNB2, GNG4, GNL3L, GNRH1, GOT2, GP2, GPR137B, GPR37, GPR84, GPRIN2, GPX3, GRB10, GRIN2B, GRIN3B, GRM3, GRM5, GRN, GZF1, H2AC4, H2AC8, H2AZ1, H2BC9, H3C4, H3C6, H4C3, HAS2, HAUS5, HAVCR1, HCCS, HCRTR1, HECTD3, HEPH, HEY1, HIC2, HIPK3, HIRIP3, HK2, HLA-G, HMGA1, HMGA2, HMGN4, HOXD10, HPN, HS3ST5, HSD17B11, HSH2D, HSP90B1, HSPA4L, HSPE1, HSPG2, HSPH1, HTR1D, HTR2B, HTR3A, ID1, IFNA16, IFNA5, IFNAR2, IFNB1, IFRD1, IGF1R, IGF2BP2, IGSF1, IL13RA1, IL15, IL1R1, IL1R2, IL2RG, IL32, INHA, INHBE, INMT, INPP5K, INSIG2, INTS8, ISCA2, ITFG1, ITGA2B, ITGA4, ITGAL, ITGAV, ITGB4, ITM2A, ITPR1, JAG2, JAGN1, JAK3, JOSD1, JPH3, JUN, KAZALD1, KAZN, KBTBD11, KCNH7, KCNJ15, KCNK2, KCNMB2, KCNN3, KCNT2, KDELR3, KIF22, KIF23, KLF1, KLF10, KLF3, KLF9, KLHL18, KLHL24, KLHL34, KLHL35, KNL1, KRT13, KRT23, LAMA4, LAMB1, LAMC3, LARP7, LCP1, LDOC1, LGALS4, LGALSL, LGR6, LIG3, LMAN1, LOXL3, LRATD2, LRP3, LRR1, LRRC56, LRRC8C, LRRFIP1, LTB, LTC4S, LY96, MAD1L1, MAEA, MAGEB2, MAGEC2, MALT1, MAN1C1, MAN2B1, MANBA, MAP2K4, MAP4K1, MAP4K5, MAPK11, MAPK3, MAPK8, MAPK9, MAPKAP1, MAPT, MARCHF1, MATN2, MED13, MED13L, MED21, MED31, MELK, METTL18, METTL3, MFAP4, MICAL2, MID1, MIF, MIPEP, MKI67, MMP12, MMP15, MOCOS, MORF4L1, MOS, MPDU1, MPDZ, MPL, MPP3, MPV17, MPZL2, MRC1, MRPL18, MRPL41, MRTFB, MRTO4, MS4A1, MSANTD3, MSH2, MSH5, MSRB3, MT1F, MTM1, MTR, MX2, MYBL2, MYBPH, MYC, MYH10, MYH7, MYO9B, MYOD1, MYT1, N4BP2L2, NAALADL1, NAP1L1, NAP1L3, NBN, NCF1, NCK1, NCOA6, NDUFA10, NDUFA2, NDUFB5, NDUFB7, NEBL, NEDD9, NEFM, NEK6, NELFE, NEO1, NFIB, NFIC, NFIL3, NFKBIA, NFS1, NGF, NHLH1, NID1, NKTR, NKX2-1, NLE1, NME1, NOC3L, NOD1, NODAL, NOP16, NOP53, NOTUM, NOVA2, NPPC, NPTXR, NPY1R, NR3C1, NUDT14, NUDT21, NUMB, NUP88, NUPR1, NXNL2, NXPH2, NXT2, OAS2, OAZ2, ODF2, OIP5, OLFML1, OMP, OPRK1, OR1D2, OR1M1, OR2J3, OR4E2, OR5I1, OR7D2, OR9Q1, ORAI2, ORC5, OS9, OSBPL3, OTULIN, P4HB, PADI2, PANK2, PAPOLA, PAPPA, PAQR8, PARD3, PAX9, PAXIP1, PCDHA13, PCLAF, PCNA, PDCD4, PDCD5, PDCD6, PDE4DIP, PDHA1, PDIA3, PDK1, PDK4, PDLIM4, PDPR, PDX1, PDXK, PEAK1, PERP, PEX7, PFKM, PGAM1, PGAP2, PGCKA1, PGLYRP1, PGM1, PHAX, PHB1, PHB2, PIGF, PIK3R3, PIP5K1A, PLA2G1B, PLD1, PLEKHF2, PLLP, PLSCR1, PLXNB1, PLXNC1, PMP2, PMP22, PMS1, PNPLA3, POLD3, POLE2, POLE3, POLR2A, POLR2G, POT1, POU2F2, POU4F1, PPARD, PPDPF, PPFIA4, PPOX, PPP1R10, PPP1R15A, PPP1R3C, PPP1R3D, PPP3R1, PRC1, PRDX2, PRG4, PRIM2, PRKAR2B, PRKCA, PRKCG, PRMT1, PRMT2IP, PROM2, PRPF31, PRPF4, PRPF40B, PRR15L, PRRG4, PSAT1, PSIP1, PSMA3, PSMA4, PSMB4, PSMB6, PSMD12, PSMD5, PSMD6, PTEN, PTGES3, PTGS1, PTGS2, PTHLH, PTPN7, PTPRN2, QPCT, RAB17, RAB20, RAB27B, RAB31, RAB33A, RAB35, RAB38, RAC1, RAC3, RAD17, RAD51, RAD54L, RADX, RANBP3, RANGAP1, RAP2B, RAPGEF2, RAPGEF6, RASA1, RASGRF1, RASSF5, RBBP8, RBMS1, RBP1, RC3H2, RCL1, RDH16, REEP5, REG3A, REG3G, RERE, REX1BD, RFC1, RFC3, RFX5, RGS17, RGS2, RGS20, RGS7, RHEB, RHOA, RHOB, RHOBTB3, RIOK1, RIT1, RMI2, RNF144B, RNF34, RNF41, RO60, RP2, RPA2, RPL13, RPL27A, RPL37, RPL39L, RPL41, RPP40, RPS10, RPS15A, RPS20, RPS26, RPS6KB2, RPS9, RRAGD, RRM1, RRM2, S100A1, SACK1D, SALL1, SCRG1, SDF2L1, SEC24B, SEC24D, SEC31A, SEH1L, SELPLG, SEMA3D, SEMA5B, SEPTIN6, SERINC3, SERPINA1, SERPINA3, SERPINB9, SERPINE1, SERPING1, SETD2, SF3A2, SF3B2, SGCE, SGPP1, SH2B1, SH3BP4, SH3GL2, SHMT1, SIK3, SINHCAF, SKA2, SKP2, SLC10A5, SLC12A1, SLC12A7, SLC16A1, SLC1A1, SLC22A4, SLC23A2, SLC25A20, SLC25A23, SLC29A1, SLC35A1, SLC35B3, SLC38A4, SLC38A5, SLC6A14, SLC7A6OS, SLC9A1, SLC9A4, SLCO2A1, SLF2, SMAGP, SMARCA4, SMN1, SMURF2, SMYD3, SNAI3, SND1, SNRNP70, SNRPD1, SNTB2, SOCS2, SOHLH2, SON, SORL1, SOS1, SOX1, SOX2, SP110, SP140, SP5, SPEF2, SPINK1, SPRED2, SPTBN1, SPTLC2, SRC, SRGAP1, SRGN, SRRM1, SRSF1, SRSF11, SRSF3, SRSF5, SRSF7, SSR1, SSU72, ST7L, ST8SIA4, STEAP1, STK39, STX6, STXBP6, STYXL1, SULT1E1, SVEP1, SYF2, SYNPO, TAB3, TACC1, TAF3, TAP1, TAP2, TBC1D30, TBC1D9, TBL2, TCAIM, TCF12, TEAD1, TERF2, TEX10, TFAM, TFB2M, TFDP1, TFRC, TGFB1, TGFB2, TGFBR2, TGIF1, TGM3, THBD, THPO, THRA, TIMMDC1, TIMP2, TIMP3, TK1, TKTL1, TLE2, TLE4, TLR1, TLR3, TLR7, TMCC1, TMCC3, TMCO1, TMEM116, TMEM14C, TMEM179B, TMEM184C, TMEM185B, TMEM186, TMEM252, TMEM43, TMEM63A, TMEM74B, TMOD1, TMTC2, TNF, TNFAIP8, TNFRSF1A, TNFSF4, TNS1, TNS3, TOMM22, TOMM7, TONSL, TP53BP1, TP53BP2, TPD52L1, TPH1, TRAF3IP3, TRAP1, TRIB3, TRIM36, TRIM47, TRIM65, TRIM67, TRRAP, TSC2, TSPAN12, TSPAN5, TSPAN8, TTC3, TTC39A, TUBB2A, TUBB2B, TULP3, TXNRD1, TXNRD2, TXNRD3, UBE2A, UBE2C, UBE2D1, UBE2J1, UBE2S, UBE2V2, UBE2W, UCHL5, UCK2, UGDH, UGT2B15, UHRF1, UPF2, UQCRB, USF2, USP47, UTP23, VAMP1, VAT1, VAV3, VCAN, VDR, VEGFD, VKORC1, VSIR, VSTM1, WDFY3, WDHD1, WDR1, WDR26, WIPF2, WNT2, WNT2B, WSB2, XBP1, YBX3, YES1, YPEL5, YWHAH, ZBTB16, ZC3HAV1, ZEB2, ZFHX2, ZFP36, ZFP57, ZKSCAN1, ZKSCAN5, ZMPSTE24, ZMYM4, ZNF184, ZNF226, ZNF236, ZNF440, ZNF550, ZNF599, ZNRF2

Column: 1476-4598-12-70-S6.xlsx-c2_all_v3_1_symbols_7ARACNE_FAe-Unnamed_93
Genes (1037): ABCA7, ABCB1, ABCB7, ABCB8, ABL1, ABT1, ABTB2, ACAP1, ACIN1, ACP1, ACSL4, ACTG1, ACTN1, ACTR2, ADAM10, ADAM12, ADCK2, ADCY7, ADD3, ADIPOR2, ADORA1, ADORA2B, AFF4, AGAP2, AGPAT1, AGR2, AGTR2, AHNAK, AIF1L, AK1, AKAP12, AKAP7, AKAP9, AKT1, AKT1S1, ALAS1, ALDH18A1, ALDH1A3, ALDH6A1, ALPI, AMPD3, ANAPC10, ANAPC11, ANG, ANGPTL4, ANK2, ANK3, ANKRD36, ANLN, ANO10, ANOS1, AOX1, API5, APOBEC3G, AQP3, ARAP1, ARF1, ARHGAP12, ARHGAP32, ARHGAP35, ARHGDIB, ARHGEF10, ARK2N, ARL17A, ARMC8, ARRB1, ARSG, ARX, ASF1A, ASNS, ASPHD2, ASPM, ATF2, ATF7, ATP1A1, ATP2C2, ATP5F1D, ATP5MC1, ATP5PB, ATP5PF, ATP6V0E1, AUTS2, AXDND1, B3GNT4, B4GALT1, BAALC, BAG3, BAIAP2, BAK1, BAX, BBS4, BCL11A, BCL11B, BCL2A1, BCL6, BCL9, BCL9L, BEX1, BGN, BHLHE40, BLCAP, BLTP1, BLTP3A, BMF, BNIP3L, BPGM, BPIFB1, BTD, BTF3L4, BTG1, BUB1, C16orf90, C18orf54, C1QBP, C1S, C1orf216, C3, C6orf15, C8A, CA2, CA3, CAD, CALB1, CALM1, CALM3, CAMP, CAND1, CAPNS1, CAPRIN1, CASP8, CAT, CAV1, CBFA2T2, CBLC, CBR1, CBR4, CBX7, CCDC86, CCL23, CCL4, CCNA2, CCND1, CCNE1, CCNE2, CCNF, CCNG2, CCNL1, CCNL2, CCT5, CD24, CD248, CD302, CD72, CD9, CD93, CD99, CDC42EP4, CDC6, CDIPT, CDK2, CDK4, CDK6, CDR2, CDS1, CDT1, CEACAM6, CEBPA, CEMIP, CEP104, CEP68, CHCHD10, CHD1L, CHEK2, CHKA, CHN1, CHN2, CHODL, CHRNB1, CHRNB4, CHST3, CIDEC, CLCN4, CLEC2L, CLEC4D, CNR2, CNST, COL11A1, COL1A1, COL1A2, COL3A1, COL4A2, COL6A2, COMMD8, COPZ2, COQ3, CORO1C, COX5A, COX7A1, CPN2, CPQ, CPS1, CPSF7, CRADD, CRNKL1, CRX, CRYL1, CSNK1A1, CSNK1E, CSRP1, CTBP2, CTH, CTNNAL1, CTNNB1, CTNND2, CTSL, CTTN, CUL1, CXCL1, CXCL10, CXCL12, CXCL2, CXCL8, CXCR5, CYB5B, CYBA, CYBB, CYFIP1, CYP2U1, CYRIB, DAPK2, DBF4, DBI, DCAF15, DCAF7, DCAF8, DDAH1, DDB1, DDIAS, DDN, DDX21, DDX28, DENND3, DGKD, DHPS, DHRS1, DHRS7, DHX29, DHX38, DHX9, DLG1, DLGAP5, DLK1, DLX4, DMD, DMKN, DMPK, DNAJB4, DNAJC6, DNAJC7, DNMT3L, DRAM2, DRD4, DSC2, DSG2, DUSP1, DUSP14, E2F8, EDNRA, EDNRB, EFNA2, EGFR, EGLN1, EGR1, EHBP1, EIF2AK2, EIF3A, EIF3F, EIF4G1, ELAPOR1, ELF5, ELMO3, ELOB, ELOC, ELOVL6, ELP1, EMB, EMP1, EMP3, EMX2, EN1, ENC1, ENO1, ENO2, ENOSF1, ENTPD3, EPB41L2, ERBB3, ERCC8, EREG, ERF, ERG28, ETS1, EVL, EXOC3L4, EXOSC10, EXOSC5, F11, F2RL1, FABP3, FABP5, FAM120AOS, FAM13A, FARSA, FASTKD1, FBXO2, FDFT1, FGD1, FGFR2, FGFR3, FHL1, FILIP1L, FKBP10, FKBP11, FLNA, FLRT2, FLT4, FMNL2, FOLR1, FOSL2, FOXO1, FOXP1, FPR3, FRMD6, FRMD8, FRRS1, FZD4, FZD5, FZD8, GABRA4, GABRP, GADD45A, GAL, GALC, GALR3, GATA5, GDF15, GDI2, GEMIN2, GGNBP2, GINS1, GJA1, GLCCI1, GLIS3, GLRA3, GM2A, GNA13, GNA14, GNAI2, GNAT1, GNB3, GNG12, GNMT, GNRH2, GPA33, GPAA1, GPHN, GPR137B, GPR25, GPR33, GPT, GPX6, GRID2, GRIN2C, GRINA, GRN, GRTP1, GSDMA, GSDMB, GSDME, GSE1, GSK3B, GSTM2, GSTM3, GTF2A2, GTF2H5, GULP1, H1-0, H2AC18, H2AC8, H2AX, H2BC21, H3C11, H3C3, HAGHL, HAT1, HAUS6, HAUS8, HCCS, HCRTR2, HDDC3, HDIP1, HENMT1, HERC1, HERPUD1, HEY1, HEYL, HGF, HHAT, HIVEP2, HK3, HM13, HMGA2, HMX2, HNRNPL, HOXA3, HOXA5, HOXA9, HOXC13, HOXD3, HPGDS, HRAS, HRH3, HSP90AB1, HSPA14, HSPA8, HTATIP2, HTR1E, HTR2C, HYAL2, IARS2, ICA1, ICAM1, ID2, IDH1, IFI30, IFI35, IFNA6, IFNB1, IFT80, IGF2R, IKBKE, IL1A, IL1B, IL1R2, IL1RAP, IL26, IL27RA, IL6, IL6ST, INHBA, INHBB, INHBE, INSIG1, INTS13, INTS6L, IQCE, IRAK1BP1, IRAK3, IRF7, ISL2, ITGA4, ITGA5, ITGB1, ITGB1BP2, ITGB5, ITM2C, ITPK1, ITPR1, JAG1, JCHAIN, JUN, KATNA1, KCNJ16, KCNK12, KCNQ4, KCTD12, KCTD5, KDR, KIF15, KIF20B, KIF21B, KIF2A, KIF4A, KIRREL2, KIT, KLC1, KLF13, KLHL30, KLHL35, KLRB1, KNG1, KPNA2, KRT7, KRT83, L3MBTL3, LAMA5, LBX2, LCMT2, LDB2, LGALS7, LHFPL2, LHX9, LIG1, LIMD2, LIMS3, LITAF, LMBRD1, LONP1, LSM5, LST1, LTA4H, LTBP2, MACIR, MAGEH1, MAN2B1, MAP1S, MAP2K3, MAP2K5, MAP3K8, MAP3K9, MAPK1, MAPK7, MAPK9, MAPRE1, MARCHF2, MARCHF5, MARCHF7, MARCKS, MARK2, MARK4, MAST2, MATN1, MBD2, MBOAT2, MC5R, MCHR1, MCM6, MCM7, MCRIP1, MDFI, MED23, MEF2C, MELK, METAP1, MFSD1, MGAT2, MGLL, MIA2, MICU3, MKNK1, MLST8, MMRN2, MPP4, MPZL1, MRAS, MRM1, MRPL3, MRPL58, MRPS11, MRPS28, MT2A, MT4, MTDH, MTERF2, MTHFD2L, MTMR6, MTTP, MUC6, MUTYH, MXRA7, MYC, MYCN, MYH6, MYL12B, MYO15B, MYO1A, MYOD1, MYOF, MYPN, N4BP3, NASP, NAXD, NBPF1, NBPF10, NCAM1, NCBP2, NCEH1, NCOA1, NDUFA2, NDUFA5, NDUFAB1, NDUFB8, NDUFS6, NEDD4L, NEMP1, NET1, NETO2, NEURL1, NFASC, NFE2L2, NFE2L3, NFKBIA, NFYB, NME2, NMT2, NNMT, NOL6, NOX4, NPEPL1, NPR3, NPTN, NPY2R, NR1H3, NR4A2, NR4A3, NR5A2, NRBP2, NSD3, NSL1, NSMCE4A, NTAQ1, NUBP1, NUDT12, NUP188, NUP54, NUP88, NXPE2, OAS3, ODC1, OGFOD3, OR1I1, OR2A12, OR6K6, OR7A10, OR9Q2, P4HA1, P4HA2, P4HTM, PAIP1, PAK4, PALMD, PANK4, PARM1, PARP1, PASK, PCDH18, PCDH7, PCDHB5, PCDHGA4, PCMTD1, PCP4L1, PDE6G, PDK1, PDLIM5, PDXK, PDZD11, PEA15, PEAK1, PECAM1, PEG3, PEX3, PGAM1, PGBD5, PGM1, PHF2, PHLDA3, PIEZO2, PIGN, PIGO, PIGV, PIK3C2A, PIK3CG, PIM2, PITPNC1, PKMYT1, PLA2G7, PLAAT4, PLCL2, PLEC, PLEKHF2, PLPP3, PLS1, PLS3, PLSCR3, PMM1, PMP22, PNLIPRP1, PODXL, POGZ, POLH, POLR2H, POLRMT, PON1, POP7, PPFIA3, PPIC, PPIH, PPP1R11, PPP1R14B, PPP1R15A, PPP1R3B, PPP1R9A, PPP2CB, PPP2R1B, PPP3CA, PREPL, PRIM1, PRKACB, PRKAR1A, PRKCI, PRKCQ, PRKCZ, PRKDC, PSAT1, PSEN1, PSG4, PSMA1, PSMA4, PSMA5, PSMB4, PSMB5, PSMB7, PSMC2, PSMD12, PSMD13, PSMD2, PSMD7, PSME4, PSPH, PTBP1, PTGDS, PTH1R, PTOV1, PTP4A3, PTPRA, PTPRC, PTPRM, PUF60, RAB18, RAB22A, RAB31, RAB38, RAB3B, RAB5IF, RABAC1, RABIF, RAD1, RAD54B, RAE1, RAN, RAPGEF1, RASD1, RB1CC1, RBFA, RBM10, RBM12B, RBM14, RBPMS, REEP5, RELB, RELN, RERG, RETREG1, REV3L, RFC5, RGN, RGS20, RHOB, RHOBTB1, RHOBTB3, RIGI, RIMBP2, RIOK3, RITA1, RMI1, RND2, RND3, RNF121, RNF123, RNF14, ROBO3, ROCK2, ROMO1, RORA, ROS1, RPA1, RPA2, RPAIN, RPL34, RPL36A, RPL37, RPL37A, RPLP0, RPS11, RPS16, RPS27, RPS27A, RPS6KA4, RPS6KA6, RPS6KB2, RPS9, RRAGD, RRM1, RRM2, RSL1D1, RTN4, RTP3, RWDD2B, S100A16, SAC3D1, SACK1H, SAMD15, SAMD4A, SAMSN1, SAPCD1, SARS2, SCAP, SCARB2, SCGB2A2, SCNN1A, SDC4, SDHC, SEC11C, SEC61B, SELENBP1, SEMA6B, SERPINA10, SERPINC1, SERPIND1, SESN3, SF3B1, SFN, SFXN4, SGCB, SGCE, SGK1, SGSH, SH3BP5, SH3KBP1, SH3RF1, SH3RF3, SHC1, SHTN1, SIGLEC15, SIGLEC7, SIK3, SIM1, SIRT2, SLAMF8, SLC11A2, SLC16A6, SLC17A7, SLC1A1, SLC22A5, SLC25A11, SLC25A33, SLC25A36, SLC25A4, SLC26A2, SLC2A3, SLC2A5, SLC31A2, SLC34A2, SLC35C1, SLC37A4, SLC39A11, SLC4A7, SLC6A6, SLC75A1, SLC7A1, SLC7A11, SLC7A5, SLC7A8, SMAD2, SMAD7, SMAGP, SMARCA2, SMC3, SMC4, SMIM15, SMIM29, SMOX, SNRPA1, SNRPD2, SNRPD3, SNX18, SOCS1, SOFU1, SOS1, SPARC, SPOCK1, SPRY2, SPTBN1, SRC, SRGAP2, SRSF1, SRSF2, SSB, ST6GALNAC2, ST8SIA3, STAP2, STK16, STMN1, STMN3, STOM, STX4, STXBP1, SUSD3, SV2A, SWAP70, SYDE1, SYNE2, SYNJ2, SYNM, SYNPO, SYT11, SYT12, TACC1, TAF5, TAF9, TAGLN, TANC1, TARP, TAS2R31, TBC1D24, TBPL1, TBR1, TCF20, TCF21, TCF7L2, TECR, TEK, TEKT2, TENT5A, TERF1, TES, TESK1, TFAP2B, TFEC, TGFB1, TGFBR1, THBS2, THOC1, THOC5, TK1, TLR1, TLR4, TMED10, TMEM125, TMEM134, TMEM243, TMEM256, TMOD1, TMPO, TMPRSS6, TMSB10, TMT1A, TMX4, TNC, TNFAIP3, TNFRSF10B, TNFRSF11B, TNFRSF17, TNFRSF25, TNFRSF6B, TNNT1, TNPO3, TNS1, TOP2A, TPI1, TPP2, TPSB2, TRA2A, TRAPPC8, TRIM13, TRIM21, TRIM69, TRMT6, TRNP1, TRPA1, TSHR, TSPAN33, TUBB6, TWF1, TXNIP, TYMS, TYROBP, UACA, UBA52, UBALD2, UBAP2L, UBE2C, UBTF, UBXN2A, UGT2B28, UNCX, UNG, UPP1, UQCRC1, UQCRQ, USH1G, USP24, VAT1, VCAM1, VCL, VHL, VLDLR, VSX2, VTI1A, WASHC3, WBP1L, WDHD1, WDR48, WDR76, WLS, WNT3, WWC1, WWP1, XAGE2, YAP1, YKT6, YWHAB, ZBED2, ZC3HC1, ZCCHC24, ZFPM2, ZFX, ZMYM3, ZNF135, ZNF226, ZNF277, ZNF292, ZNF512B, ZNF516, ZNF71, ZSCAN26, ZSWIM6
